Paper: PMC10605340
Source: Rummagene, which extracts columns of genes from supplementary tables. Genes are given as human symbols even where the study used another organism, and not in the table's order.

Column: 12905_2023_2712_MOESM2_ESM.xlsx-Supplementary_Table_1-Supplementary_Table_1_Relationship_between_mutation_status_of_metabolism-related_genes_and_prognosis
Caption: the reaction solution and the procedures used for PCR are described in Supplementary Tables **1**  Additional file 2: Tables S1-S9
Genes (614): AASDH, AASS, ABCA1, ABCA3, ABCA4, ABCA8, ABCB1, ABCB11, ABCB4, ABCC11, ABCC3, ABCC4, ABCC5, ABCC8, ABCC9, ABCD1, ABL1, ABL2, ACACA, ACACB, ACAD10, ACAD11, ACE, ACHE, ACLY, ACSBG1, ACSF2, ACSF3, ACSL4, ACSM4, ACSS1, ACVR2A, ADCY1, ADCY10, ADCY2, ADCY4, ADCY5, ADCY8, ADCY9, AGPS, AHCTF1, AK7, AK9, AKT1, AKT2, AKT3, ALAS1, ALDH1L1, ALG1, ALG13, ALG6, ALK, ALOX12B, ALOX5, AMD1, AMPD1, AOAH, APOB, ARID4B, ASH1L, ASPH, ATM, ATP10A, ATP1A4, ATP2A1, ATP2A2, ATP2A3, ATP2B1, ATP2B2, ATP2B3, ATP2B4, ATP2C1, ATP8B1, ATP8B2, ATR, B4GALNT3, BCR, BIRC6, BMPR2, BMX, BTK, BUB1, C1GALT1C1, CAD, CAPN3, CBLB, CDC42BPA, CDC42BPB, CDK10, CDK11B, CDK12, CDK13, CDK17, CDKL5, CELSR3, CERK, CES1, CHD9, CHIA, CHST1, CHST5, CHUK, CIT, CLK2, CLK3, COLGALT2, COPG1, CP, CPT1A, CPT1B, CREBBP, CROT, CSF1R, CSGALNACT1, CSNK1G1, CTDP1, CUBN, CYP27A1, CYP2A6, CYP2B6, CYP2C9, DAGLA, DAPK1, DDR2, DGKG, DGKI, DGKK, DHPS, DHTKD1, DNAJC6, DNMT1, DNMT3A, DOT1L, DPYD, DUOX2, DUSP16, DYRK1A, DZIP3, ECE2, ECHDC2, EEF2, EGFR, EHMT1, EHMT2, EIF2AK1, ENGASE, ENO1, ENPP2, ENPP3, EP300, EPHA10, EPHA2, EPHA3, EPHA4, EPHA5, EPHA6, EPHA8, EPHB1, EPHB2, EPHB3, EPHB6, ERBB2, ERBB3, ERBB4, ERN1, ETNPPL, EZH1, FAH, FAS, FASN, FDPS, FGA, FGFR2, FIG4, FKBP10, FKBP4, FLT1, FLT3, FLT4, FMO5, FRMPD2, FTCD, FUT8, GAA, GAD1, GAK, GANAB, GDA, GFPT1, GFPT2, GGT5, GK5, GMPS, GNE, GNPTAB, GOT1, GPAM, GRK7, GUCY1A2, GUCY2D, GUCY2F, HDAC3, HDLBP, HECTD1, HECTD2, HECTD3, HECW1, HECW2, HELZ2, HEPH, HERC1, HERC2, HIF1A, HIPK1, HK1, HK2, HLCS, HLTF, HPSE2, HS6ST2, HSD17B4, HSPG2, HUWE1, IDS, INPP4A, INPP4B, INPP5D, INSR, ITCH, ITPKC, JAK2, JAK3, KALRN, KAT2A, KAT6A, KAT6B, KDR, KIT, KL, KMT2A, KMT2B, KMT2C, KMT2D, KMT2E, L1CAM, LATS1, LCMT2, LCT, LIMK1, LMTK2, LMTK3, LPIN2, LRP2, LRRK1, LRRK2, LRSAM1, MAN1B1, MAN2B1, MAN2B2, MAP3K1, MAP3K11, MAP3K13, MAP3K14, MAP3K15, MAP3K4, MAP3K5, MAP3K6, MAP3K9, MAP4K1, MAP4K3, MAP4K4, MAPK1, MAPK7, MARK1, MARS2, MAST1, MAST2, MAST3, MAST4, MBOAT7, MED1, MEPCE, MGAM, MGAT3, MGAT4C, MGAT5, MGAT5B, MIA3, MOCS1, MST1R, MTHFR, MTMR1, MTMR7, MTR, MTTP, MYCBP2, MYO3B, MYO5B, NAA15, NADK, NADSYN1, NAT10, NCOA1, NCOA6, NCOR1, NCOR2, NDST2, NDST3, NDST4, NEDD4, NEDD4L, NEK1, NEK8, NKTR, NLN, NMT2, NOS1, NOS2, NOS3, NPAS2, NPC1L1, NSD1, NTRK3, NUP153, NUP155, NUP160, NUP205, NUP210L, NUP214, NUP62, NUP98, OBSL1, OCRL, OGDH, OGDHL, OGT, OTUD5, PAK2, PARP14, PASK, PCYT1A, PDE10A, PDE1A, PDE1C, PDE3A, PDE4B, PDE5A, PDGFRA, PDHA1, PDHA2, PDIA4, PDSS1, PEAK1, PFAS, PGAP1, PHKA1, PHKA2, PHLPP1, PI4KA, PIGA, PIGG, PIK3C2A, PIK3C2B, PIK3C2G, PIK3CA, PIK3R1, PIK3R3, PIK3R4, PIKFYVE, PIP5K1C, PISD, PJA1, PKM, PLA2G4F, PLCB1, PLCB3, PLCB4, PLCE1, PLCG1, PLCH1, PLCH2, PLCL1, PLCL2, PLCZ1, PLD1, PLIN4, PLK3, PLK4, PLXNB3, PMPCA, PNPLA6, PNPLA7, POLA1, POLE, POLG, POLG2, POLN, POLQ, POLR1A, POLR1B, POLR2A, POLR3E, POLRMT, PORCN, PPEF1, PPIP5K2, PPP1R3A, PPP2R1A, PPP2R3A, PPP5C, PRKCA, PRKCI, PRKCZ, PRKD1, PRKDC, PRODH2, PTEN, PTK2B, PTK7, PTPN12, PTPN13, PTPN2, PTPN21, PTPN4, PTPRB, PTPRC, PTPRD, PTPRF, PTPRG, PTPRK, PTPRM, PTPRN2, PTPRQ, PTPRS, PTPRT, PTPRU, PXDN, PXDNL, PYGM, QTRT1, RALBP1, RANBP2, RBP3, REV3L, RNF123, RNF19A, RNF217, RNF40, RNF41, ROCK1, ROCK2, ROR2, ROS1, RPAP2, RPS6KA2, RPS6KA3, RPS6KA5, RPS6KA6, SAP130, SDHA, SETD1B, SETD2, SETD5, SETDB1, SH3RF1, SH3RF2, SHPRH, SI, SIK2, SIN3A, SIN3B, SLC12A1, SLC12A4, SLC12A5, SLC12A6, SLC13A1, SLC14A2, SLC17A2, SLC18A2, SLC22A2, SLC24A1, SLC26A11, SLC26A3, SLC26A4, SLC26A8, SLC27A5, SLC29A4, SLC2A2, SLC30A1, SLC33A1, SLC34A1, SLC34A2, SLC39A10, SLC44A1, SLC44A2, SLC44A4, SLC4A1, SLC4A10, SLC4A4, SLC6A14, SLC9A1, SLC9A2, SLC9A7, SLCO2A1, SLK, SMG1, SMPD1, SPEG, SREBF1, SRPK2, SSH1, SSH2, ST6GAL1, ST6GALNAC3, STARD8, STARD9, STK11, STK31, STK36, STS, SYNJ1, TAF1, TAOK2, TARBP1, TBL1XR1, TEK, TGFBR2, TGM4, THOP1, TIAM2, TICRR, TIE1, TKTL2, TLK1, TNIK, TNK2, TNKS, TNKS2, TNRC6B, TNS2, TOPORS, TPO, TPR, TPST2, TPTE, TRIO, TRIP12, TRPM2, TRPM6, TRPM7, TTC3, TTK, TTN, TUT1, TXNRD1, TYK2, UAP1, UBA1, UBE2M, UBE2O, UBE3A, UBE3B, UBE3C, UBR2, UBR3, UBR4, UBR5, UCKL1, UGT2A3, UGT2B11, UGT2B15, UHRF1, UHRF2, ULK1, UROC1, USP1, USP11, USP12, USP15, USP17L2, USP19, USP20, USP21, USP24, USP26, USP28, USP29, USP31, USP32, USP33, USP34, USP37, USP4, USP42, USP43, USP47, USP48, USP5, USP51, USP6, USP7, USP8, USP9X, WNK1, WNK2, WNK3, WNK4, WWP2, XDH, XPO6, XYLT2, ZC3HAV1, ZDHHC8, ZSWIM2

Column: 12905_2023_2712_MOESM2_ESM.xlsx-Supplementary_Table_2-Supplementary_Table_2_Prognostic_analysis_of_samples_with_significant_co-occurring_gene_mutations_and_without_mutations
Caption: the reaction solution and the procedures used for PCR are described in Supplementary Tables **1**  Additional file 2: Tables S1-S9
Genes (5): ABCA8, GK5, HERC1, KALRN, TNS2

Column: 12905_2023_2712_MOESM2_ESM.xlsx-Supplementary_Table_7-Supplementary_Table_7_Prognostic_analysis_of_metabolism-related_genes_in_cervical_cancer
Caption: the reaction solution and the procedures used for PCR are described in Supplementary Tables **1**  Additional file 2: Tables S1-S9
Genes (371): A4GALT, ABCA3, ABCC4, ABCD2, ABHD12, ABO, ABTB2, ACADS, ACAT2, ACER1, ACOT1, ACP2, ACP5, ACSM5, ACYP1, ADCY6, ADCY7, ADH5, ADH7, ADI1, ADPRM, AGPAT4, AK4, AK8, AKR1A1, ALDH1A2, ALDH3A1, ALDH4A1, ALDH5A1, ALG5, ALOX12B, AMPD1, AMPD3, AMY2B, APOBEC4, APOC1, ASL, ASPH, ASRGL1, ATP11C, ATP1B3, ATP2A3, ATP6V1B2, ATR, AURKB, B3GALNT1, B3GALT4, B3GAT1, B4GALT3, BDH1, BLK, BPGM, CA5B, CAMK2A, CARNS1, CDA, CDC14A, CDIPT, CDK6, CDK8, CERCAM, CERS4, CHIT1, CHKB, CHST7, CKB, CKMT1B, CNP, COPE, COQ2, COQ7, COX4I1, COX6A2, COX7B, CPNE7, CPS1, CRAT, CSK, CTSO, CYP26A1, CYP2A13, CYP2B6, CYP4B1, CYP4F12, CYP51A1, DCXR, DECR1, DGKB, DHRS4L2, DPEP2, DSTYK, DUOX1, DUSP19, DUSP2, ECH1, ECI1, EGFR, ELOVL4, ENO1, EPHB6, EPHX1, EPHX2, ESCO1, ESD, ETFB, EXT1, EXTL1, FABP7, FADS6, FARSA, FASN, FDXR, FGFR2, FGFR3, FKBP10, FKBP9, FUT7, GAD1, GAL3ST4, GALNT15, GALNT2, GAPDH, GCDH, GCH1, GCNT2, GFPT2, GLRX2, GLTP, GLUD1, GLUL, GNMT, GOT1, GPX1, GPX8, GSR, GSTM4, GTF2F1, HADH, HAO2, HAT1, HCCS, HCK, HERC3, HIRIP3, HK2, HK3, HMGCS1, HPS3, HPSE2, HSD17B10, HSD3B7, HYKK, IDH3G, IDO2, IL18BP, IMPDH1, INPP1, INPP5B, INPP5D, INSL3, ITK, ITPKA, JAK3, KCNJ11, KLHL23, LATS2, LCK, LCMT1, LDHA, LDHC, LDHD, LDLR, LIPG, LOXL2, LTC4S, LTK, MAP2K2, MAP3K14, MAP4K1, MAP4K4, MCCC1, MDH1, METTL16, MGAT2, MGMT, MGST1, MIF, MKNK1, MSMO1, MSRA, MTMR1, NAA10, NAA60, NANS, NDUFA1, NDUFA11, NDUFA13, NDUFA2, NDUFA6, NDUFA8, NDUFB1, NDUFB11, NDUFB5, NDUFB6, NDUFB7, NDUFC1, NDUFS4, NDUFS7, NDUFS8, NME5, NMNAT3, NOS2, NPR2, NQO1, NQO2, NRF1, NT5C1B, NT5C3A, NTRK3, NUDT2, NUP62CL, NUP88, OTUD5, P4HA1, P4HA2, PAOX, PARP14, PARP15, PARP6, PDE1C, PDE5A, PDE6B, PDF, PDHA1, PDIA3, PDK1, PDK2, PFKFB4, PFKM, PFKP, PGK1, PHKG2, PIGX, PIGZ, PIK3CB, PIK3R2, PIM2, PIP4K2A, PIP5K1C, PIPOX, PKM, PLA2G2D, PLA2G7, PLCB2, PLD4, PLD6, PLK2, PLOD3, PMM1, POFUT4, POLA2, POLE2, POLR2H, POLR3GL, POLR3K, PON1, PON2, PPCDC, PPM1M, PPP1CA, PPP3CC, PPP3R1, PRDX2, PRKACA, PRKCA, PRKCB, PRPS2, PTGDS, PTK2B, PTPN22, PTPRB, PTPRM, PTPRN, PTPRZ1, QTRT1, RAE1, RBP3, RENBP, RFC5, RNF130, RNF217, RPL36A, RPP14, RPS6KA5, SATL1, SCD, SDS, SERPINA3, SETD6, SETDB2, SGK1, SH3RF3, SIAE, SIAH2, SIRT2, SIRT6, SLC12A3, SLC13A2, SLC15A3, SLC16A7, SLC18A3, SLC19A1, SLC19A3, SLC22A16, SLC24A3, SLC25A10, SLC25A14, SLC25A17, SLC25A28, SLC25A29, SLC25A38, SLC25A42, SLC25A5, SLC2A8, SLC39A1, SLC39A4, SLC40A1, SLC51A, SLC52A1, SLC52A2, SLC6A1, SLC7A10, SLC7A3, SMYD2, SQLE, ST3GAL5, ST8SIA4, STK17B, STK32A, SULT1A3, SULT1E1, SULT4A1, SUOX, SUV39H1, SYCE2, THOP1, TK1, TREX2, TYRP1, UBE2A, UBE2D2, UCK1, UCP2, UGCG, UGT2A1, ULK3, UQCR10, UQCRC1, UROD, USP11, USP20, USP49, WEE1, WNK3, YKT6, ZAP70, ZDHHC11, ZDHHC19, ZDHHC20, ZDHHC4, ZDHHC8

Column: 12905_2023_2712_MOESM2_ESM.xlsx-Supplementary_Table_9-Supplementary_Table_9_Possible_regulatory_mechanisms_of_metabolism-related_genes
Caption: the reaction solution and the procedures used for PCR are described in Supplementary Tables **1**  Additional file 2: Tables S1-S9
Genes (58): A4GALT, ABO, ABTB2, ACAT2, ACSM5, ADCY6, AGPAT4, ALDH1A2, ALDH3A1, AMY2B, APOBEC4, ASRGL1, ATP1B3, ATP2A3, ATP6V1B2, ATR, CDC14A, CDK6, CDK8, CHST7, CKB, COX6A2, CYP2B6, CYP4F12, DUSP2, ELOVL4, EPHX2, EXT1, FADS6, GCNT2, GFPT2, HCK, HK3, JAK3, KCNJ11, LCK, LTK, NDUFC1, NME5, NMNAT3, PARP15, PARP6, PIP5K1C, PIPOX, PLCB2, PLOD3, RPL36A, SCD, SGK1, SLC22A16, SLC24A3, SLC25A38, SLC40A1, SLC7A10, SULT4A1, USP49, ZAP70, ZDHHC20
